Paper: PMC8933915 (part 1 of 7)
Source: Rummagene, which extracts columns of genes from supplementary tables. Genes are given as human symbols even where the study used another organism, and not in the table's order.

Column: 12935_2022_2542_MOESM9_ESM.xlsx-MET_GS-TAC
Caption: in Additional file 7: Table S2, Additional file 8: Table S3, and Additional file **9**  Additional file 9: Table S4. Lists of intersected DEGs in “overlap” cell line determined by TAC or SAM and displayed in Venn diagram (fold changes of ± twofold; p-value < 0.05)
Genes (18): UBE2H ASS1 KDM5B DDIT4 YPEL2 CDKN1A ZNF277 SQSTM1 CALCOCO1 DDIT3 LCP1 TCP11L2 ABCC3 CREBRF GABARAPL1 HERPUD1 YPEL5 SLC43A1

Column: 12935_2022_2542_MOESM9_ESM.xlsx-MET_GS-Unnamed_11
Genes (6): CLSPN SKP2 FEN1 MCM10 TRMU NT5DC2

Column: 12935_2022_2542_MOESM9_ESM.xlsx-MET_GS-SAM
Genes (15): CREBRF ABCC3 GABARAPL1 ZNF277 DDIT4 DDIT3 SEL1L3 EIF4A2 PNRC1 JMY CCNB1IP1 HERPUD1 ASS1 ERN1 YPEL2

Column: 12935_2022_2542_MOESM9_ESM.xlsx-unique_genes_overlap_MET-TAC
Genes (35): KLHL36 ERICH2 RFX3 TPP1 HDAC5 ASIC1 BTN2A2 KLHL24 MXI1 DBP FOXN3 SLC25A27 DRAM2 IL17RE AKR1C1 VAT1 SAMD4A JMY MBNL2 SBF2 CHST11 PNRC1 CAMLG KLF7 CD55 CREB5 OGA TTC39B BTN3A2 KDM7A R3HDM2 EPAS1 GSN PER3 NR1D1

Column: 12935_2022_2542_MOESM9_ESM.xlsx-unique_genes_overlap_MET-Unnamed_8
Genes (19): POLE2 UHRF1 GINS1 CDC25A NCOA5 MKI67 SPC25 EXO1 ARHGEF39 LMNB1 FNTB CCNE2 E2F8 CDC6 GINS3 CCNF LANCL2 FAM111B TOE1

Column: 12935_2022_2542_MOESM9_ESM.xlsx-unique_genes_overlap_MET-SAM
Genes (34): LCP1 DBP DUSP10 TTC39B LDAF1 CORO2A HBP1 MBNL2 ACSF2 PHF21A CD55 DRAM2 CREB5 CALCOCO1 TCP11L2 JUND TPP1 TP53INP1 VAT1 KLF7 BTN3A2 NR1D1 KDM7A MXI1 EPAS1 YPEL5 CHD2 HDAC5 KLHL24 YPEL3 AKR1C3 PER3 AKR1C1 ADPRM

Column: 12935_2022_2542_MOESM9_ESM.xlsx-unique_genes_overlap_MET-Unnamed_26
Genes (21): DNAJA1 FBXO5 HSPH1 LMNB1 SFPQ SPC25 UHRF1 FAM111B GINS3 SKP2 BRCA1 ARHGEF39 NCOA5 MCM10 E2F8 CLSPN CENPN LANCL2 TOE1 CCNE2 CCNF

Column: 12935_2022_2542_MOESM9_ESM.xlsx-unique_genes_overlap_GS-TAC
Genes (173): TCEA1 CRELD2 GTPBP2 LRIG1 ATXN1 TMEM50B FSD1L CALR MAN2B2 AHNAK SLC48A1 ATG13 SLC35D4 CLN6 MANF FICD OSTC ABRAXAS1 SESN2 EDEM1 ARFGAP3 ZNF160 PRKCA ANXA3 JDP2 SLC20A2 VEGFA GRB10 CREG1 SLC1A4 KRABD4 HSPA13 ZNF473 IER5 WLS PDK1 FAM167A TMEM39A RAB6A ECE1 CDKL5 SCD5 PPP1R15A MXD1 STK40 DNAJC3 HSP90B1 SLC25A39 PYCR1 REPS2 CEBPG CBLB BHLHE40 PHYKPL TMEM116 AARS1 DBN1 TES LETMD1 TJP2 MAP1LC3B RAB36 ADGRG1 PDIA6 ZBTB3 STEAP3 DUSP4 WARS1 LCA5L RUSC2 PGPEP1 NOB1 SPRY4 SFXN2 PPIB IFT140 ARHGEF2 PTPRJ RNF144B ZCCHC7 NEU1 ERO1B RWDD2B SDF2L1 SELENOM FNDC3B MOK PCK2 RBM3 PDIA4 SIL1 FAM86B2 PTK2B VEPH1 EPHX1 ELL2 DNAJB9 AKR1C2 RNF41 SEL1L TRIB3 SLC6A9 ERRFI1 RAD9A FYN MRPS27 GADD45A NUCB2 SERP1 NAALADL2 FKBP2 TM4SF1 DET1 JUND DNAJB11 TMEM184A ZNF664 SLC35F6 CARS1 TPCN1 MYO1B BCL6 ZNF326 ZNF76 TOM1 PACSIN2 MAP3K12 ERN1 SLC25A36 ATF3 TAOK3 ARSD JUN GPT2 MAPRE3 CLIC4 HLA-E PER2 PMAIP1 HSPA6 HK2 FOXP1 PARM1 RAP1GAP2 SLC25A45 FLCN FNIP1 PDIA3 CLIP4 ARMCX3 PIM1 CDK2AP2 SASH1 CDT1 TRIM4 LZTFL1 ZNF419 HSPA5 SLC25A37 CHAC1 DNAJB5 PARP8 NDRG1 EPHA4 HYOU1 ELP2 NMNAT2 SLC39A14 FBXO32 HMOX1 ARRDC3 MTHFD2 SEC63

Column: 12935_2022_2542_MOESM9_ESM.xlsx-unique_genes_overlap_GS-Unnamed_9
Genes (79): DEPDC1B ANAPC7 FASN TIMM50 CKS2 LTV1 FAABTP KIF14 PSMA4 GCA SMC2 VRK1 FBH1 KIF18B POLE CENPF PCNA CRYZ ZDHHC6 KIF23 NEK2 CCNA2 SLC12A2 EXOSC9 AURKA TAF5 SERTAD4 SUV39H2 DLGAP5 H2BC14 SAP30L PLK1 RUMY3 ACACA DHX15 AMD1 DEPDC1 FUS PHTF1 RUMY4 ZNF106 CFAP298 PTPRG SNRPD1 INTS6L TRMT10C RUMY1 CDKN3 DNAJA1 MRPL36 ADORA1 GMNN ITPRID2 MELK TRAPPC12 ASPM NUP205 SPAG5 CALML4 CHUK GULP1 CRY1 GNL2 NDUFAF5 CCNB2 H4C3 CUL3 HMMR RUMY2 SNRPG NSUN2 EDRF1 DIAPH1 CCNB1 TM2D3 NMU TASOR CCT6A RCN2

Column: 12935_2022_2542_MOESM9_ESM.xlsx-unique_genes_overlap_GS-SAM
Genes (160): FNDC3B TUBB3 FAM167A SIL1 SEC63 SLC43A1 CSKMT SCD5 DNAJB9 LAMP3 BCL6 ANKRD11 NMNAT2 ATXN1 JUN TMEM50B CHID1 ZNF674 ELL2 TMEM184A MRPS27 PDIA4 ARFGAP3 NOB1 KIAA0513 CALR OSGIN1 MTHFD2 CCNG2 CDT1 MOK CREG1 ELP2 FOXP1 PACSIN2 SLC39A14 SHMT2 CLIC4 ZNF419 PTPRJ SLC1A4 SASH1 RWDD2B GP1BB GPT2 STK40 ERO1B CDKN1A ASNS SLC25A37 CLN6 SLC25A45 SPRY4 AARS1 SLC25A36 UBE2H LZTFL1 NR1D2 SLC48A1 ANXA3 EDEM1 WARS1 PRNP TRIB3 ATF3 ADGRG1 EID3 RBM3 TNFRSF10B DNAJC4 DET1 ABHD2 CEBPG GPNMB DUSP4 CBLB LRIG1 ZNF664 MSTO1 LETMD1 MDM4 ABRAXAS1 DBN1 TES FNIP1 RUSC2 ARHGEF2 CDKL5 PER1 ARSD MAP1B RNF41 DNAJC3 PRKCH NIBAN1 ERRFI1 MANF BHLHE40 GADD45A TCEA1 TMEM39A SFXN2 SLC35F6 FICD JDP2 OSTC STEAP3 SLC6A9 HMOX1 TMEM116 TRAM1 PDIA3 CDK2AP2 HSPA5 EPHA4 ARMCX3 WDR45 RAD9A PDK1 TM4SF1 GMPPB ECE1 TSC22D3 VEGFA TRIM4 HSP90B1 NEU1 FKBP2 KDM5B CHAC1 LIPH NUCB2 TUBE1 PARP8 HYOU1 EPHX1 HSPA13 SDF2L1 PCK2 ZNF473 SESN2 MXD1 PRKCE HSPA6 NPC2 UGDH CRELD2 MAP3K12 ZNF84 FBXO32 ZCCHC7 PDIA6 SERP1 SGK3 SEL1L PGPEP1 CARS1 PLSCR3 ZNF160 PMAIP1

Column: 12935_2022_2542_MOESM9_ESM.xlsx-unique_genes_overlap_GS-Unnamed_27
Genes (28): ADORA1 EDRF1 MRPL36 EXOSC9 FAABTP SRSF2 CCNB1 FASN RUMY4 AURKA RUMY1 IARS2 KIF14 CDKN3 CCNB2 SPAG5 NMU KNTC1 AMD1 RUMY3 GCA CMC2 DLGAP5 PTTG1 RUMY2 CKS2 TAF5 PCNA

Column: 12935_2022_2542_MOESM1_ESM.xlsx-MDA-MB-231_CTR_vs_MCF-7_CTR-Unnamed_1
Caption: The analysis was performed on two BC cell lines, MDA-MB-23**1**  Additional file 1: Table S1. Data analysis of the microarray experiments. Lists of DEGs in MDA-MB-231 and MCF-7 cell lines determined by TAC or SAM with volcano and SAM plots representations (fold changes of ± twofold; p-value < 0.05)
Genes (2241): CTSH TMEM236 PHAF1 PLP1 BOK MTNR1B IL17RD BCL2L1 MELK POLR1E ENO2 MOB3A BRAP ITCH CCNJL TUBA4A PDZD2 ZFP82 FGF5 SLCO3A1 EGFR TRDMT1 HMGN5 SHOX2 TP53BP2 MINPP1 LCTL GPR83 SORBS3 PDGFC PLAUR FLNC IFT52 PARP3 PAQR5 CCNK TMEM230 ZNF222 WWC2 SENP3 PDHB RBM26 XPNPEP1 TAX1BP1 FOXM1 MAP2K3 RLIM SLC35A3 SLC39A14 SYCP2L PSMB8 COLGALT1 GPX8 DENND4A NEK9 TRIM47 YEATS2 TBCE AKR1B1 TMEM184B SNTA1 MT1F DAB2 ZNF284 ECE1 PAQR7 ATP13A2 EMP3 EZH1 ANKS6 SLC36A4 ZNF266 ZBTB18 PPIL1 CREB3 SLC2A3 DMAC2 DDO OR2D2 MARCKS PHIP TMEM245 OCIAD1 ZNF546 STK39 SMAD3 KHDRBS3 HIGD1A C1GALT1 PTCH1 USP28 ZDHHC5 SMURF2 PARP11 CD163L1 DPYD TTLL7 PRCP VCP STRADB RIGI MYLK OGFRL1 SAMD9 TTLL12 SLC39A3 TGFBR2 GTSE1 CTNNAL1 MT1A CCDC91 HYOU1 ABI3BP MMP14 HLA-C C22orf23 FERRY3 NUAK1 CD68 GDAP1 GGH MAOA LRRC8C ALG13 VSIG1 CATSPER1 ERBIN SYNPO COL4A2 DUSP6 VLDLR EHD2 SPRED1 PEX14 SLC43A1 BIRC2 MED12 HPCAL1 CSNK1E FRA10AC1 PPIH STX2 ARID3B MSRB3 LAS1L KLHL5 KIF15 TLCD5 LMO2 VCPIP1 SLC31A2 CNN3 BOD1L1 SERINC3 ZEB1 ACSL1 RBPJ TLR4 TGFBI LGALS1 CERCAM NIBAN1 PLA2G15 ACSL5 LRRN4 TBC1D19 CNTRL HDAC9 CTSC LIMA1 SMS TRPC1 TJAP1 KATNB1 PSAT1 ST3GAL2 PKIG SLC22A4 SSRP1 SMYD3 RIN3 IFNAR2 CCBE1 CASP4 TERF1 FAM219A APOBEC3F ETV5 PHLDA1 SHB ADAMTS16 SHC1 SLC66A1 CHRNB1 FBXO30 HSPG2 AHNAK2 EFR3A AGAP6 RASSF2 BRWD3 TNFRSF21 ZNF585A ZNF391 CDC20 PIGK PXDC1 ITM2C ARSJ RFTN1 VIM NPAT RUSC2 TPK1 ANO6 SLC5A4 NABP1 KIF27 ANKRD28 SCCPDH C1RL DKK2 POC1A SMU1 F3 FBXO48 NEMP2 DCUN1D5 ZNF502 CUBN GBP1 ZSWIM6 ZFP69B LZTFL1 TM4SF19 PLSCR4 PMAIP1 SLC37A2 F8 HDAC10 FBXO43 TGS1 DAG1 TFDP2 ARHGAP29 STK38 CCDC8 ZNF699 TBC1D22A SYNJ2 GNGT2 ETS1 MYADM ZNF438 ABCD4 TBX20 RASGRF1 VCL RASAL2 CAV2 TRAM2 COL6A2 SLC35F2 CA2 QSER1 PANK2 XKR9 CPNE2 CIAPIN1 TMSB4X CSF2RA CALB2 LONRF3 SPRED2 DIAPH2 DCTN3 MCOLN2 TCP11L1 SLC45A4 ADAMTS1 MTMR12 SMARCA1 AGTRAP PDE2A SNAP91 RFPL4AL1 KLHL7 RGS4 CTSE PODXL SACS CDC42BPA LGI2 ZNHIT6 QSOX1 MLLT11 RASSF5 SUPT3H FRMD6 STXBP1 PRKAR2A AOX1 EPHX1 GBE1 CLIP4 MTMR2 CDC14B IGBP1 IFT81 PAQR3 ERRFI1 IKBIP IL4R ADD3 GBA3 FADS3 CYP2S1 TAS2R19 SPRY2 RFPL4A SAMD4A ARL13B PTBP2 WRAP53 SPATS2L EPHX4 GPX3 RICTOR TAF8 GRK5 KIRREL1 RAB38 NRGN ACADVL TGFB1 CDS2 ATOSB KCMF1 CDC42EP2 MT1M TOMM5 POPDC3 SHMT2 SEMA6B ABHD5 SRSF4 LIMS2 CLTA ZCCHC24 LANCL2 WIPI1 POLDIP3 GPS2 ATP1A3 MNAT1 BUB1 ZNF697 NT5C2 BRAF STEAP1 BCAR3 GKN1 ZC3H14 CSE1L CD151 HECTD3 UBE2D1 SASS6 PDE11A FILIP1L EVI5 FBXL7 FBXO17 RHOC STRIP2 CD83 INPP1 KIF2C NINJ2 RARB TNFRSF1A DPM2 PPARA NEK4 PSMA3 CFL2 UBL7 AP1M1 DNAH5 STAT3 GPR3 ST6GALNAC4 MYL9 RAB36 KRTAP5-5 SHCBP1 TMEM53 ARHGAP20 TBC1D2 LINGO1 ANAPC4 NUP43 STRAP ADAMTS3 HJURP PTPRG PGM1 CEP126 COMMD4 CLDND1 MSANTD3-TMEFF1 APLP1 EXTL2 ZNF655 TNP2 EZR NFAT5 IL7R SHKBP1 PDGFRB CYLD LHFPL6 LRRIQ1 EVC BBOF1 DDX1 DYNAP KIFC3 SUB1 GNE RCN1 SHPRH OLA1 SMCO4 TRIM2 RPRD1B DROSHA SLC7A1 PI4K2B NCEH1 NFU1 UHRF1 CCN2 ORC3 ME3 OCIAD2 NDOR1 OR2AK2 RPL39L RAB11FIP5 NIP7 MARK1 NUP133 FHL2 ALMS1 TUBE1 FARSB LRP12 MCTP1 MAPK8 HNF4G LMLN PTK7 IFT74 ZNF829 CASP3 CDH4 ZNF717 GARRE1 PYGL KPNA6 CHORDC1 DDAH1 UQCRC1 TAF1A BAG2 TMEM108 SERPINE2 PRKCA VPS37B APBB2 CARS2 SLC7A6OS FBXL13 USP24 NUF2 ECPAS NRSN2 RAI14 USP34 SAMHD1 KRTAP4-8 ME2 COQ10A ARMC1 NRM SMAP1 ACSL3 MAPRE2 ST6GALNAC6 SLC9A8 YEATS4 SPSB1 PFAS UBE2F DARS1 MRPL39 SNX7 SEC61A2 CCDC74B GNAI2 ITGAV FBN1 HBEGF SH2B3 SLC40A1 SLC30A7 SPAG16 PTS MIER1 PTP4A3 P3H1 FAM171A1 CAVIN3 CCDC169 AMFR EGLN1 RBMS2 SLC30A4 BIRC3 COMMD8 TFPI2 TMEM50A TRABD2A SLC17A9 PDCD1LG2 MBOAT2 EFNA5 ROPN1L JCAD ZNF583 ZDHHC6 ULBP3 CD320 P3H2 RELT IFT54 GPC6 RECK PTPN11 CDA TGM2 UTRN STPG1 CKLF-CMTM1 CASQ1 ARHGAP42 MICAL2 ENG CCRL2 ZCCHC4 C3orf62 TMEM185A IRAK2 TMEM69 LOXL1 GTF2F2 DKK1 COTL1 KCNQ3 TGIF2LX NSFL1C UBASH3B MANF SPRED3 VOPP1 GNPDA2 CD58 ITGA6 MAGEE1 FBXL5 S100A2 MED10 MT2A GALNT11 TTPA HAPLN3 TADA2B PML ACOT9 FURIN SLCO1B3 PHF7 CDKL5 BTG3 TMEM39B KCTD4 PROSER2 GABBR1 RRAGD AJUBA RB1CC1 USP16 ENPP2 SUCLG1 MAP4 UAP1 ELMO1 GNG7 ODF2L ERO1B UBR4 MEIS2 FLRT2 NAV2 NES NMT2 PDZD11 ANKRD42 ZNFX1 ZNF577 CD99L2 VSTM1 LPIN2 RNASEH2B RRAGB FEZ2 IFRD2 ACTR8 SMNDC1 ABLIM3 SLC35B4 UPP1 PDLIM2 LEF1 ZNF507 ANKRD13A MAGT1 RAB34 PIM1 CHRDL1 EXOG MBOAT7 PDIA6 CLIC4 DNAJC16 PCNX4 NSUN2 WFS1 TCN2 TMF1 KCNAB2 FNDC4 F2RL2 PLOD1 LUZP1 RORA CCDC77 UBE2E1 GCC2 FANCE AGL ARFRP1 NUP153 GXYLT2 DYRK4 MT3 GCNT2 ITGB1 SCN1B HEG1 TUBB6 EPDR1 ACOT7 DCBLD1 HCLS1 OTULINL HSPA5 PACSIN2 OSBPL6 GABARAP SEMA3E MTO1 STK35 RPL12 CD44 GNG11 MED16 TTYH3 QTGAL ARL2 BORA TMEM158 NRP2 GSTA4 KRTAP10-2 AKAP12 RCAN1 FBLN5 MFAP3 USP22 CGRRF1 ADPRM ANXA1 MERTK GSDME MORC3 DOK1 UACA FERMT2 ASPH RYK LRPAP1 TCEAL8 GTF2H5 PLS3 EMP1 PRTFDC1 CLHC1 KRTAP2-3 SNTB1 VARS1 DNAJC21 LGALSL ILDR2 MAP3K7CL IFIT1 GCFC2 TNFAIP3 KIF4A SNX12 PSMB2 KPNB1 ZNF678 KLF6 H2BC3 ZBTB38 UROD MIX23 CENPE SEL1L3 LETM2 LCAT C3orf18 DHDDS IFT57 FLNA TENT4A POLR2E SOCS2 OSGEP CRISPLD1 SLC29A1 FAF1 RIN1 SMYD5 HSP90B1 REXO2 GLS UGGT2 ZFAND4 MRPL13 MAMDC2 RAB2A CRACR2A TMEM259 EIF2S2 HES7 MPRIP DSEL LIFR MAGEA2 CCT8 PLAA KLF8 ATP2B4 SSH1 OR2AG2 CPLANE1 OR10P1 SRGN VRK1 NUP42 LDLRAD3 MAPKAPK3 CACHD1 DNAJB4 ELK3 KIF20B VAT1L ADD2 STAU2 ARIH2 DENND3 TNS3 CDCA7 SCP2 CACNB4 TAPT1 LRRC20 NXPE3 TNFRSF10D CYP24A1 STEAP2 MPP4 NME7 FERMT1 CYTH3 NIPAL1 CDC27 GNAL GJB3 ZNF155 LTBP2 PNPLA6 SLC22A3 RTTN STAU1 PIK3C3 ADRB2 SP100 MCM8 SCMH1 TMEM25 GPR137 CFAP299 CPOX PARL KAT2B PARP4 ITGB3BP APBB1 WDR35 SSR3 FKBP10 SLC25A27 CHRAC1 SPARC WDR1 LAPTM5 SDHB AKAP7 MTRR CSF2 UNC13D DOCK4 TPP2 HAS2 SLC41A1 CXCL8 CEP170 CSK OTULIN CSF3 RIMKLB EXTL3 FXR1 ARHGEF28 EFCAB14 FBXL12 PCGF5 SLC25A35 MINDY3 SLC10A5 LMBRD2 PGM2 LRRC8A RAB11FIP2 SERPINB8 ABCA1 CHAF1B RGS10 KRTAP2-4 APOBEC3D ALOXE3 MT1G GPX1 YWHAQ SIX1 SYS1 TRAK1 PSMF1 ANK2 SNX2 INAFM2 NCAPD2 HLA-A MMP19 GRAMD1B MRGPRD PJA1 ZNF622 RPS4X ICE1 GBP3 BPNT2 RBPMS2 AFG2B NECTIN3 ABHD14A ORC6 PHACTR1 CEP19 ATP8B3 PINLYP GSS RBM6 CHCHD7 DUSP7 PPP1R15A LCOR GULP1 DRP2 SGCB TLR1 CORO1C PHF20L1 SLC38A6 MYDGF FKBP2 SH3GLB1 VPS54 EYA4 APBB1IP CHMP5 ARSL COL4A1 ZDHHC14 PATL1 STRN3 VN1R1 ADGRE5 ALAS1 CYC1 DNMT1 RAC2 PDE4A ACTN4 EXT1 MYEF2 TGFBR3 ELOC VAT1 PPARGC1A CPNE8 SLC71A1 BSCL2 RAB31 ZNF385B DAW1 CKB MAML2 FADS2 MRPS28 CPQ PRKAG2 NDUFA11 EPB41L2 CCDC169-SOHLH2 TTPAL CHIC2 ITGB1BP1 NT5E ARHGEF18 CSRP2 GLRB SELENOM CENPP RDX ETV6 SAT2 CATSPERZ TCTN2 AGPAT4 TMEM171 MYO10 OGDHL SLC27A4 STAM RBM33 DACH1 SPPL3 TEX261 ERFE CHM DEPP1 SLC25A37 BBS2 GPRASP2 CYB5R3 ATP10D CENPV ZFHX4 RAET1G MT1X MYRF THRAP3 ARL6 DPF1 SLC38A7 NEDD4L HMSD ERICH2 ZNF211 CTH TARS1 NFIC SMCHD1 FN1 SLC17A5 GLIPR1 ZNF827 RBFOX2 MIGA1 SNRNP40 PDZD8 TRAPPC1 TNC SERAC1 RRAS2 PDS5A PEA15 SLC35A5 EOGT TMEM71 BCHE MAP4K4 HLA-G NALF1 TMEM45A LRIF1 DNAJB5 STARD9 IFIT2 KLHL15 TAF9B FRMD4A PHF5A KCNN3 TMEM126A AK1 GPR135 WARS1 FNDC3A ARG2 RNF217 ZDHHC2 PPARG SRPX2 LPCAT4 SPIN4 TSPAN12 TRAM1 EEPD1 BABAM1 ITGA3 ATP11A PVR HLA-B BMAL2 GCLM FNTA ERCC6L PDE4D CACNA2D1 CCDC74A CAVIN2 FYRD1 SEMA4B SLAMF7 HOXB9 MKLN1 CAPN5 TLR6 SDCBP ABHD10 FOXP1 VGLL3 CLGN OAZ2 NCAPH PSMD1 UXS1 C1D DNAAF9 CREB3L1 PPP4R4 LAP3 ZNF850 PAK1 SSH2 RUVBL1 PUM3 RPP30 TMEM255B KIAA0930 IARS1 CLMP SNRPG ZC3HAV1L TRIM38 L3HYPDH MTHFD1L ARHGAP17 TBX1 DYSF FMNL1 MSANTD4 LRRC49 PLAAT1 ENPP1 GPR176 ACD NDRG1 ZC4H2 GLT8D1 ULBP2 SRPX SFT2D1 ERCC2 ECM1 NAP1L5 CEP128 ZNF71 NR3C2 CHST4 MASTL GABARAPL1 GALR2 TTL HSF1 MSN HIF1A FER CLCN6 PRKAA2 SH3BP2 ZNF521 NLRP1 DNAJA2 FERMT3 CORO2B LOX ARHGAP23 CEP290 IL6 BLM LRRC34 MCFD2 TSPAN2 TXNRD1 PDCD2L UBE2R2 SIPA1L3 SLC16A7 PLBD2 ZNF804A ARF4 GJA1 TAS2R50 MASP1 MEF2A SOX9 TMEFF1 PTPN9 CEP41 KLHL29 STK33 CLASP2 CYP4V2 ATP6V1H TRAIP ESAM ARHGEF2 MT1E MYH10 HEYL ZCCHC7 DBNDD2 MYO1E USB1 GK B4GALT6 ECHDC1 CEP57 CPED1 DGLUCY PPP1R18 ATAD5 TTC39B ERI1 PLP2 FOSL1 TAF2 AP2S1 PKIA BST2 APOC1 ATP11B ROBO3 ZNF416 CRIM1 RCN3 ACAT2 RIPOR1 SGTB LIX1L LRRCC1 DENND5B PIGT SIM2 YOD1 PHEX RAB28 PAPSS2 DYNC2H1 MFSD12 TPD52L2 MCOLN3 PTK2 GPBAR1 CNN2 POT1 KCNQ5 ZNF649 RAD51B POMGNT2 PRR27 CAPRIN2 TIMM23 BCL10 IFNGR2 CLCN4 NEK10 FABP5 BMP2K ARFGAP3 BCL11A DIS3 LDHB LMO7 KAT6A CAVIN1 AGTPBP1 MPI SERTAD2 CAPN2 CAMK4 TEC REEP2 GADD45A CDIN1 NOG KRABD1 FYN SHISA4 TMEM154 ROBO1 ZBED11 SYVN1 HEATR3 MAP2K5 SLC2A14 MTCH1 TRAF1 MRPS22 SPTLC3 NPAS2 GYPC DNAJA1 TUBGCP6 MGLL PSMB7 MAPK1IP1L TMEM33 GID4 TYMS KIAA0586 NAPRT PARP12 STARD4 LPCAT1 CSAG3 PLIN3 E2F7 ZNF92 UGT8 CDC42 TMEM92 NFXL1 RUNX2 SLC8B1 AKT3 CDKL1 EHD1 TAOK3 RIOX2 PLEKHA5 RPS6KC1 NKTR VSNL1 ICAM1 GNAO1 SPMIP4 PRSS12 NBAS CELF2 CCDC88A PABPC4 SKP2 WASF2 CYBRD1 BTD PLXNA2 PGAM1 GPT2 EIF3M GNAI1 KEAP1 STK40 PLAU CTC1 RGP1 GLIS3 UCHL3 KCTD11 TIMP4 AP3M2 HSPA13 CLCF1 TOX CLIC6 LYSMD4 NKX2-1 FAT4 CASP10 QRICH1 S100A3 DGKD CTSZ SHISA5 ATXN10 NUP155 PPP2R5D SRC PLAC8 RTCA SF3A1 LRMDA GALNT16 PRPS1 MRPL15 SH3BGRL RBMS3 LHFPL4 PRKAA1 B4GALT5 POMT2 ARHGAP31 KLF4 ZDHHC1 WDR82 DDA1 ITFG1 AGAP5 MOK CFAP20DC TRMU ZBED4 PLAG1 VAC14 HMGN4 MINAR1 LYST CTDNEP1 DNAJC25-GNG10 CDH10 NAV3 ACSL4 C6orf52 MALT1 MAMLD1 ANXA3 CDC14A TES PSIP1 GUCY1B1 RDH11 IGFBP6 C9orf72 RBM25 RANBP3 DPP9 GPAT2 B3GNT5 CDPF1 FAM135A CRTAP ITSN1 FLII ERO1A PTX3 TFCP2 APLF ARMCX1 POU6F1 SDC3 FAM171B ERCC1 SATB2 BIN1 CARS1 RASSF4 WASF1 ZNF878 SLC39A10 MKI67 TTC1 DEF6 AZIN2 SYDE1 ATRNL1 GOLM1 N4BP1 MILR1 PRR21 PCNX2 ZNF221 FBXL2 LTV1 RAET1L IMPA1 PCOLCE2 EXOSC3 OR11H12 ARHGAP22 ARPIN CHST11 ZNF415 PFDN1 STX18 H3C3 NCAPG SDHD PPARD RPS6KA6 ROCK2 SLCO4C1 ZNF197 MAP1B TSPO GDPD5 ANP32A NOL9 MYCBP2 TXNDC5 KRTAP2-2 LYN ZNF22 PIGU PLAAT3 TACC1 GSTP1 ASXL1 ADSL KLF12 SF3A3 SNAI2 LMAN1 STEAP1B PRICKLE1 ZBTB4 TSPAN4 IFFO2 TFAM MAPK12 ADORA2B ZNF518B RNF145 SLC25A52 RAET1E GNG5 SIRAL2 ABCC4 NAGS MYBL1 DOCK3 ETHE1 COL27A1 DAPK1 HCFC1R1 HSD17B12 FMNL2 ZNF35 ATG2B USP4 LAIR1 ZC3H12C ZNF426 KDELR3 ALCAM SDHAF3 CDKN3 CPNE5 NAV1 NCLN NLGN2 R3HDM1 CTBS TULP3 ZMYND8 PTH1R CAMK2N1 MLXIP PORCN KANSL3 PDCD6IP VPS35L OPTN UBA3 PCDH11X PLEK2 PHF1 CPSF2 SUSD1 KRTAP2-1 YARS1 PARVA GMFB CETN3 EXOC6B OPHN1 PHF19 MID1 SH3PXD2A SOAT1 AHCTF1 RIBC2 ZNF486 WNK4 IL18 TAF1B SLC23A2 TRIML2 OGFOD1 STARD3NL RBMS1 GDAP2 E2F6 CT45A1 TPCN1 FOXJ3 TRAF3 CISD1 CAMK2G CFAP68 WLS MCOLN1 ITGBL1 EIF4G3 LSM12 KAT2A NEGR1 EPHB2 MYPN TAP2 MRAP2 CAST SLFN12 NOL6 LRRC36 SLC7A11 ARHGDIB SLC35D4 SLC45A3 PSMD11 MAPK14 KRT7 DZIP1 RAD54L2 NKIRAS1 SAAL1 CTSA LIG4 FAM3C STAMBPL1 PPP1CC TMEM181 SGMS2 SLC22A15 ARHGAP18 POGLUT3 NIPBL ARMCX2 OR11H2 GSTT2 VAMP2 RBM28 DNTTIP1 WDR3 PELI2 PDP1 NUB1 PLBD1 GART P4HA2 PPP1R14C TOPORS LIMD1 DST DSE GABRA3 PSMD13 FANK1 DCTD PXK SUN3 LAYN HMGA1 LBR TTC7B TIAM2 IDH3B CENATAC TNFRSF9 ATM CPD CWF19L2 PDLIM4 EEF1AKMT2 ETV1 PIP4P2 OAF MAP2K1 HDX PDE10A HLA-F CCSER2 BCAT1 JKAMP ZNF223 LRRC40 APOBEC3C LY6K TRMT6 PHACTR4 SNX9 SNAI1 CDC42EP3 GPR17 LRRC37A PPME1 OR2L3 WNT5A POLRMT PSMB1 JMJD1C CC2D2A SF1 MAGEA3 NAA38 PIK3CG MRPL2 AFF1 CDK6 RAB11B C12orf75 CT83 ZYX SGCE AGRN EPHA2 ELMO2 BAP1 DNAAF11 USP46 IGFBP3 FHL1 OTUD3 GBA2 ZDHHC3 RAD21 TMEM119 NMNAT2 TYW3 HGSNAT ANKRD36 PRR4 MFN2 HOOK3 RETREG1 ALDH2 CLPTM1L SLC35C1 LCP1 PLXNB2 TMEM200B TNFSF12 SH3BGRL3 MT4 PI4K2A GNG10 MFGE8 LPCAT3 COPS7B ANKH WWTR1 EPRS1 CDC50A TMEM128 ALOX12B PCBP4 IFI44 TBC1D1 NOL4L RTN4 CCDC82 CRY1 IQGAP1 MYOM2 TIAL1 DLGAP5 TSPAN3 FRYL PPIL4 MKX SLC49A4 USP43 TIMP1 MRAS GFPT2 IDS LIF PKN2 HYI GGT1 DGKA RNF182 NAP1L1 NME5 ACYP2 DCBLD2 CFAP251 ARFGEF2 LYPLA1 MFSD2A ARHGEF10 CEP85L SUGT1 G0S2 NDEL1 SPTBN1 SPA17 AGO3 MIA3 TBC1D13 HRH1 RAD51AP1 RRAS CAPG PDLIM7 ELL2 OASL KIF24 ACO1 DDX60L SMYD2 MAGEA6 BTN2A2 SATB1 SH3BP4 RHOF EPG5 TNIP1 TRMT44 MXRA8 GPR158 ADAM19 DCLK2 GALNT5 ACOT2 MAP7D3 FZD7 CMKLR2 PDE9A SH3RF2 CREB5 DLGAP4 IL1RAPL1 ACER3 COPS8 C3orf52 ICAM2 ARHGAP21 SAMM50 AASS CD274 HSD17B11 HABP4 FXR2 DEPDC1 PTPRM DLG4 KIF18A RNF38 PTPN14 MBNL2 GALC CTSS HYDIN CCND2 ZNF319 APOOL GLB1L3 LIPH DAGLA FGD6 EXT2 FAM169A NRG1 NALCN MOXD1 MAPRE1 MMP1 LIPG DDX60 DLC1 SLC12A4 MICALL1 SHISA3 CCN1 DUSP5 ZW10 PYGO1 CHST3 OSBPL3 SBF2 TTC38 ZNF618 QSOX2 GUF1 DCAF1 SC5D DDX10 CKAP4 TECPR2 CSNK2A2 NGLY1 MED20 PEPD MYH15 SLC38A4 LPP GMFG SERPINE1 MTMR8 MED15 TEAD3 PROS1 SFXN3 MED17 MLF1 DEPDC7 LARS2 ABL2 SLFN13 PLEKHG4 MAD2L2 SAMD9L GTPBP8 ZNF224 UGCG CMSS1 IL31RA EIF5B PAG1 UTP4 KCNIP3 MXRA7 RFC1 PTDSS2 LLGL1 PPP2R3A RNASET2 CCDC144A LIMCH1 PSMC1 NDC1 OSMR ADAM12 MCAT TEAD1 WDR70 CENPF OAT CYBA PLXND1 SMC2 NUP214 COL8A1 NFE2L3 ATL3 SIGMAR1 CMIP ZBTB49 C2CD2 SLC25A23 RGS20 MSANTD2 SHARPIN PLAT ATAT1 ADAMTSL1 DYRK3 ROR1 ALG9 UBAP1 ANKRD7 RANGAP1 MALL ZNF264 RHEB NIBAN2 SPART UBE2K RPGR AXL SNUPN NDUFA10 DHX15 LRP6 SPATA6 TAS2R13 PHKB MDFIC BATF3 ZFR ZNF215 RNF24 CREB3L2 CGAS ADGRD1 STING1 ARHGAP26 BACH1 ATXN2 RGPD3 NNT HDLBP ETV4 RCN2 TMEM209 CNKSR2 HIPK2 WDR19 CSAG1 SWAP70 SLAIN2 TSPAN5 UROS EEA1 TRIO MSL3 QKI CHAC1 TOMM34 PRRT1 ZNF345 NSMAF ACTR3 ACTN3 SLAIN1 CEP112 OSR1 ANO10 MATN2 HSPBAP1 LIMK1 FASTKD3 PHF3 RILPL2 TSPAN33 CHRFAM7A TBC1D22B DNMBP TXK CHKA HERC5 GTF2H3 CLDN11 GLRX CCDC93 KIF1B CSF1 SDCCAG8 PLIN2 TTC33 SASH1 TCEA1 MPDU1 OXSR1 DR1 TGFB1I1 HSF2 AURKB TMED5 SLC43A3 CLIC1 SGK1 MYH9 GOT2 LACTB2 PLEKHA2 DCAF10 RAB8B ZNF608 FXYD5 CMTM3 RNF19B NFX1 ZFAND3 CDCP1 PLCE1 KIAA0753 LY96 LGALS3BP AREL1 VEPH1 RPS6KA2 HERC6 SERPINB9 LRRC42 INTS7 ANXA2 TCEAL9 DIPK1A ARAP3 PAM QDPR PHTF1 BIVM EVI5L SERINC1 PRKDC PDE12 BDNF ATP1B3 INSYN2B NEXN KTN1 ZFP36L1 IGF2BP2 TINAGL1 CCT4 UPRT AAK1 UBLCP1 SNAPC1 NPRL3 RRP7A SMIM20 MAP4K2 RECQL IFI16 TMT1B CNTROB ADD1 SPAG1 RPS6KA4 TUT4 SLMAP MSANTD3 TAS2R10 MECOM KIAA0232 PROCR DNM1 DNAJC6 SLC35G2 CPM CARD6 TAS2R14 PTER CDK11B SH3KBP1 PIBF1 MTRFR ADAMTS12 RRH CD40 GALNT2 ZNF334 IL32 ZDHHC15 BMERB1 SDAD1 CTNNBL1 FBXO44 SLC44A5 DIAPH3 L1TD1 CIBAR1 OGT COPS3 CCDC50 PAK1IP1 PRNP ANTXR2 FCGR2A ECSCR GAS6 MOCOS FAHD2A DOCK7 GRIK4 AGPS CRYBG3 EVA1A SOHLH2 MT1H BICC1 EFHD2 PSORS1C1 CLSPN ODAD2 EIF6 CCDC68 PEAR1 CFAP69 SEMA7A VEGFC KIF23 CMTM7 MYEOV ITGA5 XRCC4 RNF8 ENC1 PNO1 IL6ST PXN EIPR1 TAB3 SCML1 MGAT5B NR2F2 LYAR RPS4Y1 ADAM9 CA13 TWF2 KLC1 ASB1 DOCK11 PROSER3 MRPL1 ECI2 DHX35 PALM2AKAP2 MAP3K14 SPRY4 CTR9 ZNF185 FBXO27 LAMC2 MED14 PHYHD1 RBFOX3 TBC1D14 ANTXR1 APOBEC3B INHBA COL12A1 SIRAL1 USP40 STX8 TK2 CBL AIDA GRB10 CERK CAP1 MAP1S UBE2V2 GNPAT TIGD7 MICB ANKRD26 ANKRD13C ADGRL2 ZNF532 GSK3A ERCC6L2 DAP ADAMTS6 TFPI FHL3 DNTTIP2 PSMD2 MPP1 DISP2 OR51E1 ANKRD1 PDK1 WDR18 HSPH1 IGFBP7 AS3MT CEP55 TMEM156 C5orf34 ZNF470 ABHD6 SELENON BEND7 APTX C1QTNF3 PLEC GNL2 DYNC1H1 CAV1 TNFAIP2 TM4SF1 MET CSGALNACT2 ELP5 TRIP10 RPL7 ST3GAL6 TEX264 HTR7 FNDC3B SLC75A1 BHLHE41 CALD1 RANGRF PCIF1 SACK1G COL6A1 BEX3 IFIT3
